Paper: PMC11101681 (part 16 of 25)
Source: Rummagene, which extracts columns of genes from supplementary tables. Genes are given as human symbols even where the study used another organism, and not in the table's order.

Column: mmc9.xlsx-PROSTAR_CTF4_HU_filter_Log2FC-Protein_Name
Genes (1918): ELP3 DLD OCIAD2 TAF1 HDGFL2 YKT6 PABPC4 MCCC1 RPL35A SLX4 ANLN CKAP5 PMPCA RPL27A ZHX2 SMARCA5 HACL2 TM9SF4 EDF1 PSMD6 MCTS1 PAIP1 HSD17B4 CISD2 ACOT9 HM13 RAB14 BCS1L SNRPB AP1B1 NSF CPSF7 WDR3 CPSF1 VWA8 SNF8 TRAPPC1 GTF2A1 SNU13 LIG3 RNF169 MACROH2A2 WDR46 LRRC40 DBF4 COPG2 SEC61B ECI2 SSR4 PPAN ASS1 DCUN1D5 FANCI PRPF3 CYB5R3 PC TCAF1 RUVBL1 TWF1 ETF1 VAPA ABCA13 CZIB GOT1 KIF20B NOC3L MGST1 MYH9 TST NSDHL MRTO4 SF1 NOLC1 DHX35 RPLP1 SEC23B PFN1 BLM SURF4 GNE SARS2 PHF3 AP2A1 UIMC1 GRHPR SRBD1 UQCRQ MYO1C SNRPB2 PBRM1 FBLL1 GPKOW ARF6 CSK RAB5C TRPS1 GPATCH1 ZW10 CCAR1 NOL11 SLC2A1 BPTF WBP11 PGM1 SRPRB DDX3X MTCH1 ALDOC ASPH IPO7 PRP4K PGM3 PCYOX1 FTSJ3 SCCPDH BAX IRS4 TMCO1 ADD3 GNL3 AHSA1 UQCC1 A2M ATAD3A ACLY KIF2A ENO1 PUF60 TSHZ3 FBXO7 SMC2 BRPF3 OLA1 SLU7 NONO SF3A3 GTF2F1 MOV10 PKN3 GTF2F2 ECH1 RBM5 DKC1 PNO1 NIFK FERMT2 ATP6V1C1 MINPP1 NDUFA9 PCMT1 PSMA7 PSMG2 LANCL1 CYFIP1 NIPSNAP1 COPS7A HSPA1A PTPN11 RAB21 DVL3 COIL FKBP4 HAT1 DAP3 UBA2 IK NUP155 NAA25 EIF4A1 LTA4H DOLPP1 KHSRP RPS26 KMT2C RPL9 RAB34 UTP18 DVL2 ATAD2 APOO LYAR DHODH MLEC RALY SGO1 ARHGDIA DDX52 GOT2 PITPNB SRP54 AARS1 BCAP31 LTN1 GSR SCAF4 MAT2A STAT1 EIF3C PIP4K2A RPL8 ALDH18A1 LETM1 IBTK PSMD7 TUBGCP2 SNW1 ATAD3B PFKL ABCF2 NARS2 CDK5 TFRC MYH6 DHX8 CHAF1B GNA11 YTHDF2 CLASP2 CCNK SFXN4 UBE2N PRRC2A ARPC1B AIFM1 HNRNPK ATP5MK USP9X FASTKD4 SMAP1 SETD2 RREB1 MORF4L2 CRYZ DHX40 OSBPL8 COG1 CFDP1 SPTLC2 TRAPPC5 ACACA DRG1 MAP4K4 IGF2BP3 PKP2 RPLP0 NANP HSPBP1 SLFN11 PGAM5 HUWE1 ECPAS MAGED2 AQR PSMB3 SGPL1 RBM39 ORC3 ZMYM4 CNN2 AASS UTP14A SRPK1 AP2M1 PUS7 PI4KA FABP5 NDUFS7 RPS5 MRE11 CWC15 ME2 ARID1B RTCB USO1 CMBL PGM2 ACTR3 SUGP1 CDK4 SLC3A2 GHITM RPS4X CYFIP2 GSK3A USP14 EEF1G RPS3A MYCBP2 SPEN U2AF1 PSMD2 XAB2 NCBP1 CFAP20 ERH EMG1 SAR1A MCU PPP1R10 PSMA1 FLNB ARFGAP3 PRMT1 RAD50 MPDU1 PDXDC1 AURKB LPCAT3 OBI1 ARCN1 HDAC2 DNM2 FHOD3 NVL NDUFA13 UTP6 LAMTOR1 PPCS APMAP MCMBP PAK1IP1 CARS2 PDCD6IP MCM5 RANBP9 TOE1 NPM1 APEX1 BCCIP VKORC1L1 NF1 IARS1 PSAT1 RBM22 SLTM RPL15 SLC7A1 SNRNP200 CUL1 RPS29 TTLL12 ABCE1 RAB18 UNC45A NOL6 PPIL2 SMC3 YTHDC2 VDAC3 GTF3C4 GSK3B CAB39 DPM1 MYO1D KPRP FDPS HNRNPA3 EYA3 CRKL SENP6 MMS19 MT-CO2 ZC3H14 JPT1 RAB10 YME1L1 GANAB KHDRBS1 TARDBP NUP85 OTUB1 BAZ1B RPS19 EIF4G1 MDN1 DDX51 BMS1 PWP2 ATP5PB MYBBP1A RHEB TUBB API5 TTF1 RBM27 PRPF4 PDCD4 MRPS9 PPP2R2A OXA1L RBM25 ARFGAP2 TUBB4A POLR3C ARL8A CNP ZMPSTE24 MAD2L1 ATP1B3 SLC25A21 CENPI PRKAA1 H2AC20 SYNGAP1 RPS11 VPS35 RPS6KB1 NPEPPS DHX16 CRNKL1 KRR1 GSTK1 TOPBP1 PLOD1 STAU1 RNF168 GSTO1 DSP RPL29 AZGP1 SNX5 PRDX3 MCM3 DDB1 FKBP11 SLC25A6 FLYWCH2 ATXN10 RPL35 UQCRC2 IMMT TAGLN2 STMN1 EXOC2 AKR1A1 PSMA3 RPL28 TXNL1 ADSS2 AGL FMR1 SEC11A NCOR1 SERPINA6 PPIB ABCC4 AP3B1 VPS52 POGLUT2 CAPZA2 VDAC1 EPHX1 ARF5 KPNA6 CBX5 UNG PIGS IQGAP1 SCAF1 YARS1 CHD8 RPSA TMEM205 CLPP SDAD1 ZCCHC8 BUD23 WDFY1 U2SURP ARID4B SUMO2 ATAD1 KIF11 COPS2 OGDH MAP7D3 KRT18 PGK1 PDS5A ARHGEF1 ATP5F1B DNAJC11 TTF2 CWC27 ATIC NDUFV1 COPS3 ALG6 APBB1 AP1G1 RRM1 EEF2 PES1 CHTOP WDR75 RBM14 DERL1 CDK2 SETX NME3 PRMT7 SAFB CAP1 DPY19L1 EIF2B1 RAB13 PRPF40A MAPK13 TOX4 TBP USP10 CCT7 KIFBP ARF3 PRPS1 NR3C1 MAZ RAB1A CDK1 EBNA1BP2 EIF3A BBX NAA50 RER1 SPTBN5 CCT6A CAD RDH14 SLC25A4 CCDC93 ILKAP HSPA5 OSBP TMEM63A ACIN1 EDC4 TUBGCP3 SF3B1 PITRM1 RARS2 SNRPC NLE1 KAT6A GALNT2 SRRT XPOT RPL7 DCXR TRAP1 NOM1 MFAP1 CTBP2 PRKDC HPRT1 ATP5MJ REEP5 ATF7IP SACM1L VPS25 SAMM50 PRPSAP1 GTF2I CLINT1 RPL3 TAF15 GTPBP4 PPP4R3A CDC73 TRIR EHD4 RPS9 UHRF1 MTPAP ZC3H11A SEC31A MYBL1 LARS1 PRIM2 TRIP13 RRP1B RUVBL2 SMARCC1 NCAPG2 AGK UBE2M ZNF195 PSME2 MBOAT7 GCFC2 MAPRE2 RAC3 SNRPD1 CCDC137 SAAL1 PRC1 WDR18 NT5DC2 KPNA3 NCLN PRKCD TOP2A PPP1CC LIMA1 AARS2 ATP6V1D ATRX PSMD13 BTF3L4 TMEM43 SUMO1 WRNIP1 PPIL1 PA2G4 HSPH1 NCAPD2 TECR MCM2 INTS12 IPO9 IDE EIF4H MDC1 OTUD5 S100A10 SPAG9 EIF2S3 DOCK7 UBN1 STT3B MDH1 PRDX6 SLC25A13 CDK5RAP1 MPG CROCC SLC1A5 CNN3 POLR1B ACOT7 PMS1 POLR2A GLS COMT THOC2 G6PD TPR CNOT3 B2M TAF2 DDX41 DHX9 SDHB ARHGEF2 RPN2 PRPF8 TLN1 ASCC3 SMU1 EPB41L3 UROD HNRNPL SCYL1 PARP2 JAGN1 MATR3 SIN3A ADD1 BROX EXOSC7 ORC2 SNRPD3 TMEM14C DDX54 EIF3L RPS6 OCIAD1 CEBPZ EIF5A SLC4A1AP CUL4A MRPS2 SUB1 MORC2 PYROXD1 ZNF384 ALDH7A1 PCF11 SMARCD2 SNX27 GOSR1 ACTR2 TMED9 PLRG1 CBL SMARCA4 HCFC1 ZBTB33 ACSL3 POLR3B LRWD1 NOP58 HNRNPA0 PRPF38A RRBP1 PGRMC2 AAAS WDR1 USP7 MASTL HNRNPR CHAF1A H1-10 RBM26 LDHA LARP1 KNL1 PSMA4 ZRANB2 SERPINA3 OAT SALL2 SRP72 CLPTM1 DIAPH1 SAE1 EIF3D MRPL22 RLF NKRF SAP30BP MSH6 MMS22L CLIC4 RFC1 RPL27 STX7 KDM1A FBL TCERG1 PAPOLA STX12 CCDC154 CDC37 KDM4B RRAGC TXNRD1 SMAD2 AMPD2 XPNPEP1 RPL23A RNF2 TBC1D10B PSMB1 DDX27 TMEM214 GTF3C5 SUPT5H RAB35 FKBP5 ARID3B DARS2 SNRPA1 BYSL FLOT1 COASY BZW1 SDHA GRK2 REEP4 DSG2 RPS20 GOSR2 HSPA9 PABIR2 TSN EIF4G3 GTF2H3 FARSB SEC61A1 SRP14 DDX6 PHF21A EPRS1 WDR33 HSP90B1 PSMD1 TIMM50 ELP1 UTP20 TAF9 SSR1 EBP TAF4 ZNF638 ZNF280D RNASEH2B NUP107 STAT3 RPL13 NUP214 PREB ADH5 CHORDC1 IFRD2 PSMD12 ANXA7 NUP93 RFX5 DSG1 RPL5 EPB41L2 SFXN3 EIF5B DDX31 COX6C NOL10 GMPS COA3 CDC42 MMUT ITIH4 RRM2 PPAT UBR5 ZNF609 ATP2A2 SHMT2 HADH DNM1L TCOF1 FBXO22 WDR70 LRRC41 KATNAL2 HADHA PPIA TPP2 ERLIN2 SMC1A UTP3 CCT8 DNAJC7 ELMOD2 VTA1 CWF19L1 PHAX TRMT1L MTCH2 CNOT9 BZW2 KPNB1 HMGB2 MTA2 NIPBL RFC2 INTS1 CDYL PTRH2 COQ8A RAB8A JUP DHX30 GPATCH4 ILF3 ZNF512 SLC25A5 PLEKHG5 MSH3 PRKAA2 AGPS GET4 GNL2 BRD8 YTHDF3 GLO1 GPHRB EMC1 HDHD5 PDIA4 STRBP AMBP TAMM41 MTX1 RHOG YWHAZ CARM1 MSH2 MGA MAP2K4 RPS16 SMARCA1 SLC27A2 EFTUD2 EEF1E1 HSPA4 YARS2 RTRAF MRPS24 HNRNPM TRMT10C EEF1A2 ATP5MG HNRNPU SF3B6 COXFA4 VPS45 TARS1 PLS1 LRIF1 SPAG7 AAR2 PRKCA RAB1B ARPC3 IVD RBM42 TBL3 RBP4 SEC22B SON MRPS7 NBN ATP5F1E MARK2 ZNF292 ADPGK UBN2 PDLIM3 DDX10 DIMT1 UTP15 PLD3 PSAP NDUFB3 NSUN4 RPL4 RBM33 RCC1 FLII HNRNPAB NUP188 ZC3H18 IFIT5 FUBP1 EML4 GTSE1 ACTN4 PIGT MCM7 CCT2 ILF2 STIM1 NOMO2 ISYNA1 PRCC ABCB10 NUF2 PPP6C NCAPG ACO2 KIFC1 VCP ANXA5 CNOT1 SPTLC1 SORD PCCA MTHFD1L HLTF CCNT1 GDI2 PUM3 LCLAT1 GNA13 SUGP2 PDCD6 CD2BP2 SLC25A1 RACGAP1 FAM50A TPI1 TMX2 TMT1A MAML1 FAF2 ESYT1 PDS5B CAPNS1 GAPVD1 RACK1 CUL5 NCBP3 FKBP8 POGZ VPS26A EMC3 DNAJC19 AIMP2 CHD1 ZSWIM8 NACA ASNS POLR2B SMARCE1 RPL36 CWF19L2 DDOST PCNP CUL3 ARPC4 INTS7 TSFM EIF3B GEMIN5 SF3A1 PSME3 CDIPT WARS2 GMDS NRM DDX56 SEPTIN7 CKMT1A RHOA PTDSS1 RPL18 EXOC4 TEX10 VARS1 ZNF829 PGAM1 COPB1 DDX47 THRAP3 TMTC3 TMX1 NEMF MICU2 HBS1L GPI EIF3E PPP4C DERA TOMM20 L3MBTL3 CLN6 MLH1 GOLT1B PRIM1 EXOSC3 CYCS CTR9 DHX38 CKAP4 HMGB1 TBL2 LSS TP53BP1 NSMCE1 PRRC2B SYNCRIP LMAN2 RBBP4 ANKFY1 TAF9B FAM162A TM9SF2 RBM17 JUN GTF2E2 PFKP HNRNPD RAD18 SHROOM3 POLR1A HIGD1A ALG5 COPS5 CKAP2 LMF2 EMD SNTB2 SF3B2 CCDC22 LMNA KMT2B PSME3IP1 BCLAF1 TRIM33 HSPD1 CYRIB YWHAE THUMPD1 PRPF6 RAB3GAP2 NT5DC1 PITPNA H4C1 PSMD3 INTS11 GOLM1 DCAKD RPL24 SCAF11 CHEK2 PRXL2A CLSPN CPNE3 LAS1L TOP2B NUP205 SHMT1 RPL34 CHAMP1 ATP1B1 CUL2 CCT5 FRG1 PDIA6 GCLC LCP1 ARL6IP5 LIG1 H2AZ2 RPS27 NIPSNAP2 RPS10 TM9SF3 ISOC1 GNPAT CTSD SLC35B2 UPF3B AHCTF1 COG2 CLIC1 PALLD NCOA3 MYO6 GBF1 FAM120A PNP NSMCE3 ZBTB21 DYNC1H1 PFKM RPL13A FIP1L1 NDUFA10 ATP5F1A HADHB MCM4 ZMYM1 KDELR2 TOMM7 PRPF31 SRSF3 DDX5 AKR1B1 SMS ABCD3 PRPSAP2 SCAMP3 RPS18 RARS1 CHERP VIM ZFP82 PPP1CA TRABD PDCD10 UBA1 CUL4B RRP7A MTREX RPL17 CBLL1 CPNE1 DNAJC10 NEK9 RFC5 DPP3 MARCHF5 TARS2 BRIX1 CALM2 SNRPD2 MYBL2 TMED10 EWSR1 CAPN2 TKT SQOR H1-2 OCRL PYGB FASTKD2 BRIP1 WDHD1 EIF2AK2 NME1-NME2 RTN3 SFXN1 SND1 PTCD3 MRPS30 CISD1 NOP56 SNAP23 DDX39B MSN PSMC2 STK38 YEATS2 SYMPK STRN PGLS NUDT19 PAFAH1B3 TOMM40 PDLIM1 CBX1 NMD3 SERBP1 EMC4 FLNA RPL6 SPTBN1 MIF DHRS7B LPCAT1 NELFA VAMP7 CSTF3 MAPKAPK2 HSD17B11 SBNO1 IARS2 SNRPE HNRNPUL1 RTF1 YES1 PLK1 PLOD2 KNOP1 ZMYM2 ACOT1 STEEP1 CDK9 ZNF207 RBM12 DNAJB1 TPX2 GYS1 POLR3D PPFIA1 ZNF451 SLC16A1 QSER1 TLK2 EIF3H VAT1 DYSF DNTTIP2 HARS1 RBM28 FOXK1 ACSL1 CBX3 DRG2 XPO5 UGGT1 RO60 NUP50 RAC1 UTRN TOP1 CHD4 DAD1 NANS HDLBP KIF4A ELAC2 HJURP SKIC3 RPL38 RPL26 MYO1B RPL12 LUC7L3 RPL14 AHCY THAP4 EEF1A1 SNX2 CTTN LAMP1 AP3D1 EEFSEC RDX TBCD GNAI3 RANGAP1 DEK VAPB NUDT21 NAT14 ARF4 GMPR2 BLMH TMEM165 HACL1 ANXA2 HELLS IPO5 GAPDH TPD52L2 ATP6V1H ZFP1 POLA2 GTF3C1 DIS3 PABPC1 NFIB NIP7 XPO1 CHD1L GK BTAF1 RSL1D1 CORO1C HSPA8 FAF1 PDCD11 METTL1 HACD3 PIAS2 WARS1 FAM3C NUP210 KARS1 DVL1 YIF1A HNRNPH1 CCNB1 SEH1L CCNB2 ZNF536 QTRT2 PLAA PUS1 SSRP1 DDX23 NAT10 GFPT1 SCO1 GSTM3 EIF4A3 WDR43 PREP WDR36 TMEM209 FUS PSMC5 PIGR UFL1 CHMP4B RPAP3 NFXL1 TK1 TOMM70 MORC3 ZNF106 BCOR BAZ1A PHB2 SF3A2 PPP5C RAN SRRM1 PDCD5 ZNF281 FIGNL1 ACTR1A BTF3 IPO4 NSFL1C RPL32 ZNF592 SAMHD1 DYRK1B DIDO1 SLC25A11 CDK12 MGST3 GCLM HNRNPA1 IMP4 SUPT16H HK2 CANX POLDIP3 AP3M1 MTARC1 PSMA6 GBE1 TMEM33 MCM10 CCAR2 RPL7A VDAC2 RBBP6 TAF6 NAA15 PSMG1 M6PR TELO2 COPG1 AP1M1 RPS14 DHCR7 RPS8 PSIP1 SEC63 CP RPL10A HSD17B12 TRMT1 ING3 PRPF38B HEATR3 VCL XRCC5 CDC27 EIF2A CSNK2A2 SARM1 METTL3 CBR1 ATP5F1C NAMPT ARAF RANBP3 ELOB RBM34 COPA CSNK1A1 ZNF687 HAUS6 ORC4 AUP1 ESD ALDOA SPART EIF2B2 CTPS1 TSR1 ETAA1 LDHB ELAVL1 MAPRE1 MAP4 H1-3 MEPCE SLK GNPDA1 PSMB2 UBE3C RIF1 FASN TASOR CYC1 DDX20 CMSS1 RRP12 PIK3C3 KRI1 PAF1 RAB7A ZNF512B ADNP ZFC3H1 NARS1 CACYBP RAI1 SMARCB1 FARSA BUB3 KMT2A SEC24A TBCB VPS29 ABCF1 WDR12 RFC3 CYB5R1 HSPG2 PRDX1 MTX2 KDM3B SWAP70 CAND1 CDC5L SMARCD1 RPL23 PRDX2 WDR82 TCF20 SFPQ BLVRA COLGALT1 DHCR24 DHX37 EIF2S1 PPM1G SEC24C AGAP3 UTP25 TCP1 SMG1 IPO8 HSPA4L EIF4A2 DNAAF5 SMC4 ZNF318 COX15 OXSR1 EIF3G CCDC47 XRN2 CMTR1 PSMD11 NOC2L EIF4E2 LMAN1 YBX1 RNPEP DCDC1 TRAPPC3 NOP2 DDX42 GLUD1 WDR5 RPL37A XPO7 NOL9 PRMT5 PPME1 NXF1 LRRC59 PSPC1 YWHAH ECI1 SSB PPP2CA MDH2 RPL21 TWF2 PAICS PGD SMCHD1 ATP5PO PPP2R1A KYAT3 COPZ1 RECQL PAXBP1 CTNNA2 MRPL37 RPS15A RAB6A ALDH5A1 RPF2 MCM3AP PELP1 CDKN2AIP SENP3 ZC3HAV1 VIRMA YWHAB KIF2C EXOSC9 SPCS3 CACTIN TMEM201 BRI3BP VRK1 RPN1 UBAP2L ADAR RPP30 DDB2 NDUFS2 NOC4L BOD1L1 SPTAN1 RPA1 GCN1 TOMM22 NT5C2 CDK11B PLS3 COPB2 RPS27L USP39 PRRC2C KIF23 RDH11 AP2A2 EXOSC10 PLCG1 NUP98 ARL1 MRPS35 SPCS2 PREX1 C16orf78 DDX18 FEN1 CLTC MAGT1 IGF2BP1 RBMX GRIN3A NCAPH THOC5 REV3L TBC1D15 NSUN2 MTDH ATP6V1A STXBP3 RBM4 EMSY SLC38A2 ZBTB10 TIMM23 HNRNPC RPS23 PCID2 POLD1 RPL11 SUGT1 PPP2R5C CDK16 NDC1 DDX55 PRKACA TMPO EMC7 COX4I1 MT-ATP8 HNRNPA2B1 SPDL1 RPL7L1 RPS6KA1 EIF4G2 RPS24 PFKFB2 SCYL2 NNT PAK4 PSME1 PSMD4 ESF1 PTBP3 PTBP2 HP1BP3 MRPS27 ATP5MF SLC25A3 NCKAP1 CWC22 NMT1 ATP6V0A1 SAFB2 VCPIP1 UBTF STIP1 RPS13 RAB5B ESS2 TYMS MYH14 MED27 NOP14 MACF1 RPS25 G3BP1 TNPO1 LIN54 ACAD9 ZNF629 ATP2B1 SERPINH1 ZDBF2 DARS1 HMGB3 ANP32B SERPINA1 KDSR ERMP1 SEC23A SMARCAD1 POLR1E AP2S1 DDRGK1 NAE1 TRIM25 ALG10 MAP2K3 ATP1A1 USP34 TFAM PFAS WASHC5 CYB5B RPS3 XRCC6 THEM6 LBR NELFE EIF3F XPC ZMIZ2 WRN RRS1 GATAD2B BRD9 ERCC5 SART3 GSPT1 PHIP TSLIG3A RPS2 NCOR2 SDE2 RBM10 MAPK1 AP3S1 SCO2 ANAPC5 CSNK1E CDCA2 FDFT1 GNL1 MYH10 PICALM HSP90AB1 NUCKS1 PEBP1 PKM TP53 MTA1 CTNNA1 ERGIC2 RCL1 IWS1 POLD3 STT3A DDX39A MRPL16 ZNF91 SRP68 MRPL19 GATAD2A BRD4 ADK POLE FXR2 ACSS1 ALDH3A2 HLCS URB1 SUPV3L1 RAB5A SF3B3 HLA-A LRPPRC ABCB7 UBR4 EZR PPP2R5D POLA1 ZNF250 DNMT1 MED1 PSMD8 IGBP1 BSG PHGDH MAP2K1 ATAD5 ZFR CBS CSE1L ARID1A KIF5B MAPK9 ADISSP MACROH2A1 NUP153 DHX57 CNDP2 CHID1 ICE1 PRPF19 PTPN1 SRPRA STAG2 DYNLL1 RPL30 MCM6 EIF3K HK1 TIPRL CKB VPS51 PTBP1 RBM15 RANBP2 AURKA WAPL MOGS EIF3M RFC4 AFG3L2 RRP1 PARP1 PKN1 ZNF711 TMEM97 MTHFD1 PPIL4 S100A8 ACADVL PSMB5 CALD1 SART1 ERO1A CASP8 RNF113A MKI67 CLUH PYGL CYP51A1 U2AF2 CDK13 TFIP11 MACROD1 CAPN1 RCC2 ETFB ZNF605 RECQL5 MAP1B KPNA2 NDUFS3 CCT4 ERGIC1 NUCLEOLIN HEATR1 MYLK RPL19 SET TUFM PCBP1 DDX17 UTP4 HSP90AA1 EIF2S2 HNRNPF MTOR H1-4 DDX21 FHL1 RPRD2 C1orf52 GTPBP1 ARHGAP1 ADSL PPP1CB NFRKB DHX15 KPNA1 BRCA1 NASP CDS2 CPVL PRPS2 GPALPP1 PRAF2 TRRAP GART MOB1B EP400 TRIM28 CELF2 CTH PTPA MPC2 YWHAQ PRKAG1 ACTR1B DIAPH3 SUCLA2 UBLCP1 ARPC2 TIMM44 PHB1 LEMD2 PAFAH1B1 NUDC NDUFAF4 CMAS DDX24 CAMK2D

Column: mmc9.xlsx-PROSTAR_CTF4_HU_Outlier_list-Protein_Name
Genes (9): AZGP1 DCXR SERPINA6 GRIN3A PSMA3 BTF3 PSMA1 CCDC154 NAT14

Column: mmc10.xlsx-SAINT_NT_ASF1A_vs_HEK293-Prey; mmc10.xlsx-SAINT_NT_Analysis_ASF1A_vs_NLS-Prey; mmc10.xlsx-SAINT_ASF1A_NT_Results_interact-Prey
Genes (1799): XPNPEP1 TMED10 EZR EIF3B MAGED2 EIF4A1 TBCE ALDH3A2 BIRC6 PFKL NLRP1 ACTR2 ESYT2 LDHB AAR2 CNOT9 LRWD1 GPN1 CSK SLC35B2 ALDH5A1 PRKACA RPS25 YWHAZ OXSR1 ALDOC MAPK9 DNM1L ABCF2 ARF4 RNF168 CHAF1A TST RPL23A HJURP FSCN1 PTBP2 CPSF1 XRN2 RBM27 RPS26 TSN RPL29 MYH14 HINT1 SNRNP200 HSPH1 MTA1 ZC3H14 ILF2 TM9SF3 ETFA MORC2 OCRL ZMPSTE24 CTNNA1 RANGAP1 DNAJC11 RAB13 BARD1 PTPN11 PLCG1 TRMT1L ZDBF2 ALG5 SNX2 CDK1 UTP15 TP53 EEF1A1 KPNA2 AMPD2 CABIN1 MCU EMC4 TFRC RDX VAMP3 PSMD13 MAP7D3 NUP153 BCS1L SEC23A RRBP1 ILF3 JPT1 OSBPL8 IGF2BP1 MBD1 PGM1 TMX1 PTBP1 HEATR1 TMPO RAB1A LARS1 RAB10 CFAP20 SFXN4 CAND1 NAA15 PSMA4 PPCS DERL1 SLC25A19 TJP1 SCAMP3 KHSRP PFAS RTKN HNRNPL PHB2 DHX15 ACIN1 APOO XRCC5 HDLBP CMAS RPL24 SULT1A1 EEF1A2 NELFCD PPAN ERCC5 TASOR2 CYB5B MT-CO2 GNA11 RUVBL2 TM9SF2 NDUFS2 CAPZA1 XRN1 TPP2 DHX30 KIF2C PTPN1 ECHDC1 RPL22 POLDIP3 DSP ZNF384 NUP210 WARS2 SPAG9 RFC3 NIPSNAP2 MATR3 EIF2S2 TMEM214 RTF1 SARS2 RPL11 GTPBP1 RDH14 UTP18 TBL3 PDCD4 IBTK POGZ GTSE1 EMG1 SLU7 RDH11 EBNA1BP2 RAN UBN1 MYO1C ARF3 DNAJC7 SNRPD3 AP1G1 UBE2S GOLT1B ATP5MF EMD GHITM FLNC USP10 CDK2 TECR VPS52 DSG1 CDC42 BPTF NDUFA6 MCM5 SHMT2 RPS21 ATP5MJ RPL5 XPO1 EIF2S1 HDAC2 ACTR10 EXOC1 PABPC4 TRIP13 VAT1 TOP2A UTRN RAB2A MTA2 TOMM20 RPLP0 CALM2 MYH10 COA3 WASHC4 PPP5C GPRIN3 SUB1 FUS GOSR1 KIF11 PCMT1 ZFP82 PNP USP36 LPCAT3 TXNL1 DDX5 SUGP1 TOP1 NIPSNAP1 RPL26 USP48 RPL34 LRRC59 ZBTB2 NOL10 WDR18 FEN1 KIF24 NASP RPN2 EEF2 MYO1D RBM17 CCDC47 SEC24A NUP107 NDUFA13 HNRNPA2B1 PPIA TRMT1 SSR4 RHOG GON4L BRI3BP JAGN1 UBA2 RPS23 CCNB1 HSD17B12 DHRS7B CAP1 LBR MRTO4 CPNE1 ATAD5 MRPS2 SF3B1 ACADVL CARM1 CORO1C COPS2 LMAN2L MRPS24 SSRP1 ARL2 NCLN STK38 POLR2E CMYA5 GCLM URB2 TNPO1 METTL1 BBX CYFIP1 PRPS1 UTP20 PCNA RACGAP1 PSMA7 MRPS27 SART3 TCP1 DAP3 PREP PRKCI BABAM2 KPRP NUP85 SQSTM1 RBBP7 CCNT1 RPS9 BZW1 CASP8 PRPS2 AQR PABPC1 GMDS NUCLEOLIN TRIM28 PDCD6 PTDSS1 NR2F2 RAB1B PDS5B MAP1LC3B PAIP1 FBL UBE2M IPO9 RNPEP GSTZ1 TLN1 BSG LCP1 ZFP1 SRCAP FARSB RPL17 BLMH SLC19A1 PPP2R2A ZNF638 NR3C1 SLC16A1 SEC24C UBE2N CAMSAP1 ARPC1B SORD MCM3 ECH1 VAMP7 NUP214 GNE MDH1 RPS20 RPL30 ZNF512 LENG8 AAAS ORC3 PKM USP24 RPS29 CFDP1 GTF3C5 ETFB RBSN VAPA BAZ1B CAPN2 FARSA PDCD5 SRPRB PFKM SRP68 JUP BTAF1 TMEM165 TCOF1 MAT2A GALNT2 ESD PRMT5 DARS1 ASF1A CDK12 CNP CDK5RAP3 GOT1 DHX38 GPX8 ESF1 ARPC2 ARID3B ZNF451 EIF2AK2 SPCS2 HELZ HAT1 ANXA7 NOP14 CKAP4 CTPS1 PLOD2 ATP6V1A RPL35A XRCC6 SNRPB2 CDK4 HNRNPA0 VIM NUP50 MAPRE1 WAPL ZRANB2 CHD4 MCM3AP DDHD1 CDC73 ALDH9A1 ATP5MK TK1 NSRP1 USP39 PPFIA1 ATP6V1H VPS35 VCP EML4 PREX1 RECQL ATP6V0A1 BTF3 EIF3H GPKOW CTTN GLUD1 ACTL6A ARL8B LIN54 CD2BP2 PLEKHA6 PGM3 CHD7 HACL1 PTPN23 PAICS CSNK1A1 TPI1 CIP2A ADAR EIF3D PCNP CARS2 SMARCA2 GCLC TP53BP1 P4HB PUS7 AP3S1 TMEM43 ATP2A2 PSMC5 ATG2B ARID1B RUVBL1 GALNT7 RSRC1 COPS3 MSH2 PCBP1 CCZ1 DCUN1D4 GTF2I PRKAG1 RRP8 ATXN2L SF3B2 MAZ LCLAT1 NIFK ACLY ATRX PSPC1 ATIC ZMYM3 SRPRA MEF2D UBN2 FANCD2 SCCPDH STIP1 GPATCH4 RPS19 LAMTOR1 OLA1 PPWD1 COLGALT1 HMGCS1 COPB1 SF3B3 ABCF1 RAB6A CSDE1 ATAD2 VCPIP1 SMC1A HNRNPA1 PGD IDH1 ACTR1A RTN3 KPLCE CCT2 CSTF2 SMC4 COPS7B SLC25A12 NMT1 RCC2 RPS6KA1 NXF1 SETX PSMB3 CRYZ S100A9 MYBBP1A NSD3 SNX5 NOLC1 SMG9 NCOA3 DDT PLEC KYAT3 MTREX FECH DCPH1 RPL36 FBXO22 TIGAR RPS12 U2AF2 FHL1 HNRNPR AHCYL1 DDX20 UPF1 L3MBTL3 UFL1 VPS36 H1-10 H1-2 CLN6 MAPK1 PSMD3 NONO TRPS1 GDI1 MKI67 FDFT1 MCCC2 STAT5B MOGS CMTR1 CCAR2 LAMP1 CFAP91 PLD3 SLC38A2 SEC31A ARFGAP3 OCIAD1 SAR1A RPL6 SEC63 CDKN2AIP HPRT1 EBP GDPD1 PSMD11 BCAT2 RRM1 PSMB1 HNRNPM RPL14 EIF3M RPL7L1 CDC37 ARIH2 UGDH EMSY ZMYM4 PEF1 AK2 ACO2 TKT NELFB XAB2 SERPINH1 FKBP8 UBTF ERLIN2 AIMP2 HARS1 KARS1 PDCD11 POGLUT2 IMMT XPO7 AP3M1 SDAD1 PDIA6 SLC25A15 VPS51 ALG10 NOP56 PRPF3 SRSF10 DDB1 BMS1 VDAC3 BROX FKBP4 PCID2 USP9X NDUFS3 SAP130 DERA ARF6 NUP155 TSR1 SERPINB6 CAMK2D PSMG1 PKN1 ERMP1 SRBD1 RPL28 CCT6A PWP2 DNAH1 PSMG2 AGL SNRPD1 SLC25A1 DDX27 ELP1 YWHAG PSMC2 MTDH ARID1A CTPS2 VTA1 GET4 ISYNA1 RIC8A SNX9 RPL9 SUGP2 UTP14A KIF5B H2AZ2 MCCC1 ATP2B1 TARDBP SSR1 MPG PGAM1 DHX9 CUL4B CCDC22 DBF4 HSPA4L ZNF250 PHF3 HNRNPD RAB8A NME1-NME2 PA2G4 RPS11 CNOT3 IFIT5 RPS13 OGT THUMPD1 SRSF11 CCT8 RPL23 PRRC2A API5 PES1 RUFY1 ASF1B NT5DC1 PSMD14 PFN1 EPB41L3 ERO1A VPS25 KIF20B RSRC2 DCD POLD1 VPS29 CMBL RAB3GAP2 FNDC3A ASCC3 SNX1 RBM25 NOB1 PHGDH SYNGAP1 ATP5MG PRPSAP2 NDC1 CBX1 DIMT1 ANGEL2 PLRG1 NELFA CHMP4B NOC4L NCKAP5 SDHB PAFAH1B1 ARPC4 AIFM1 FLYWCH2 FKBP5 ARL8A HUWE1 MYO6 TAGLN2 CKMT1A ESS2 DDX10 FIGNL1 COIL SEC22B ESYT1 MTOR PNO1 FANCI RBBP4 NSFL1C RBM12 HNRNPA3 DDX47 CA2 STT3B YME1L1 EIF3E MCTS1 GPI SF1 IKBIP SSB FLOT1 KIAA1671 RFC5 NSUN2 STAU1 CLUH EXOSC5 HBS1L RPL13 MARK2 INTS1 SAFB2 PAPOLA PTCD3 CUL5 YWHAE EIF4E2 MPDU1 PRDX6 HACD3 CLIC4 RPL7A AP2A1 SNX4 CNOT1 ACSS1 LPCAT1 KMT2D RPA1 ZNF280C SFXN3 NSDHL BCKDK SLC25A5 ATAD1 SAE1 SDE2 DDX18 RPAP3 MTHFD1 EEF1G RPA2 H1-4 WDR46 PCYOX1 PSAT1 GRAMD1A DDOST PDK3 BCORL1 ETF1 UQCRQ NAPA DDX56 NSF MDC1 ANP32A MPC2 MOB1B AP2A2 EIF2B2 SNF8 MYBL2 PIP SCYL2 HNRNPAB CDK5 ME2 RPL7 UBR4 TUBB RPS18 RPL8 RFC4 PITPNA AP1B1 ORC2 DDX39A SDHA MRPL37 DDX55 PDIA4 KIF1A IWS1 UQCRC2 RAB21 SNRPA SRM EIF4G1 ADSL SFXN1 AP3D1 EEF1E1 PSMD2 PIK3C3 SLC3A2 EWSR1 CBLL1 ADPGK ACTR3 RPS3 ATP5F1C GFM1 DHX33 TMTC3 LARS2 YWHAH GEMIN5 POFUT1 TOR1A LTA4H MEPCE ARHGEF2 CANX TUBGCP3 ANXA5 MDH2 COPB2 GAPDH RAB7A PGM2 PTP4A1 NCAPG RPL13A PSMD7 NUP88 TWF1 RAB5C NNT HADHB NUFIP2 UAP1 ZNF687 ZCCHC3 GNAS ZMYM2 MRPL21 MACROH2A1 SRRM2 TCF20 BLVRA TMCO1 BOD1L1 MCM2 EIF4G2 PSMA1 SKIC3 PPP4C HDAC1 AGPAT1 RRP1 ACOT9 MTCH2 BCCIP ARL1 BYSL COPG1 AP1M1 ACOT7 MACF1 YIF1B SLC2A1 SIRT2 PRKDC NUCKS1 PDLIM1 BZW2 CYCS SART1 CYP51A1 DIS3 IARS1 NUP205 SF3A3 KHDRBS1 GNA13 CUL2 RER1 SLC25A11 NSUN4 SCAF1 CTNNBL1 IQGAP1 RTCA SMC2 SPTBN1 CCAR1 PRR14L WDR82 RAC1 DDX39B MED27 LEMD3 ATP5ME GXYLT1 PRC1 RAD18 DYNC1LI1 GATAD2A SCO1 ACTR1B FDPS TRIM25 SKIC8 FLII SAMM50 NBN H4C1 DSC1 ZNF318 EXOSC10 CCDC154 CPSF6 RPL10 DNM2 CDIPT BRCA1 ACAT1 AHCTF1 STRBP LDAH SEC61B EMC7 RPS16 PRMT1 HSD17B4 COQ8A CHORDC1 PPP1CC CPNE3 CGN HSP90AA1 GATAD2B SQOR DRG1 GNL2 RPL3 ZFR GOLGB1 DYNC1H1 SACM1L TFIP11 NUDT21 FHOD3 UTP6 WRNIP1 UBA1 TLK1 CKAP5 LRRC40 PRRC2B PPP1CB KCTD12 CNN3 FAF2 RPS15A TEX10 SNRPB ARCN1 DKC1 RPS27 PDXK IPO5 CTH PYGL GAPVD1 DCAKD CRNKL1 TARS2 CAD WDR1 TPD52L2 GOT2 ITPR3 CDK13 DNAJB1 NANS TAF6 DDX3X IGF2BP3 PARP1 MGA WDR75 TTLL12 SEC13 VKORC1L1 TSFM RACK1 SOAT1 YEATS2 BRIX1 DICER1 EIF3C EIF3F TMEM205 SEC61A1 RPS14 RALY NVL HEATR3 PI4KA SEC23B CHID1 EIF2S3 DARS2 PDPR SF3B6 HNRNPF EXOC6 RAB35 RARS1 FLNA GTF3C1 EPRS1 VCL CSTF3 ATP1B3 LIG3 PIGS GNL1 SET MLEC UGGT1 PRDX1 RAB34 HADHA FAM3C SEC62 UGP2 ADH5 PSMA6 THEM6 PLEKHG5 YWHAB MBOAT7 TOP2B CBL KIF23 PSME3IP1 SYMPK LAS1L RPL18A ORC4 EIF3A KRI1 ZNF292 RO60 PSMB2 SEC11A ZNF512B PRIM1 SUPT16H ATAD3A ACACB POLA1 ST13 CENPV WDR36 PUF60 CDAN1 PITPNB GANAB TOX4 TONSL FOXK1 EPB41L2 KBTBD6 RHEB KDM1A MRPL48 WDR6 THUMPD3 NT5DC2 DHX29 EPHX1 COG2 TBC1D4 RIF1 TPX2 NAA25 RNPS1 RANBP2 STEAP3 CLPTM1 GTPBP4 SLC25A4 EIF2A WDR43 AKR1A1 NTMT1 ABCD3 PRPF6 TIMM44 RBM10 EXOSC3 TMED9 ARPC3 WDHD1 ZNF207 KMT2C MTARC1 PRDM15 IK YTHDF2 PPP6C GYS1 ESRRA KPNA3 DHCR7 GDI2 RPL21 RCC1 SERBP1 SKIC2 SND1 MIF ATP1A1 AFG3L2 VRK1 PRPF8 SRP14 RNF169 SLC4A1AP MTX1 TXNRD1 NCKAP1 GMPPB HK2 RAB18 DNAJC10 AP3B1 MLLT6 SMCHD1 COPZ1 SLC25A6 RAB14 THOC1 RPN1 ACTN4 CHD1 CIAPIN1 PPP2R5D EIF3K MTHFD1L SF3A1 OTUB1 SMU1 GNAI3 SCAF4 PSMD8 PSIP1 HIRIP3 STMN1 NOC3L BRD4 KAT6A RAB3GAP1 RPL38 PPA1 SNRPC TRAP1 CBR1 PRPSAP1 VAPB KTN1 CBX5 AHCY PDS5A S100A8 YKT6 INF2 CNDP2 MCM4 HK1 CYB5R3 LRPPRC RFC2 CYRIB SUCLA2 CYC1 MAP4 COXFA4 PSME1 CD2AP TP53RK TERF2 CCT7 PRMT3 YARS1 SLTM THRAP3 NUDC IPO7 CYFIP2 EFTUD2 CLTC UBFD1 ELF2 NFATC2IP GART TIMM50 MYO1B ELP3 VDAC1 AHSA1 STK39 RPS5 PALLD MPP1 SPEN KNL1 NBAS IRS4 ENO1 BTF3L4 SRP54 GSK3A TUBGCP4 MICU2 NAA50 TBL2 NCBP1 KRT18 AP2M1 DDRGK1 UTP4 CWF19L1 RBM26 PCCA PRAF2 CHAMP1 SMARCA4 STK26 PC KMT2A TALDO1 RCL1 USP14 ALDH2 MCM6 DNMT1 DIDO1 LLGL1 SLC1A5 OCIAD2 PTBP3 VPS26A SMARCA5 CSNK2B HSPA9 TNIK ARMC1 VDAC2 NOP58 COMT RABL6 PPM1G RNASEH2B CPSF7 SLC7A1 PAFAH1B2 PLS1 ZC3H13 YARS2 CUL1 PSME2 PEBP1 RPS6 RPS8 TMEM33 FLNB RPL15 PGRMC2 COASY SREK1 CPSF3 SKP2 MSH3 ZNF281 FAM50A TUBG1 XIRP2 PRCC PITRM1 BTBD8 NACA SNTB2 ALDOA PSMC1 MGST3 UNC45A MAP1B EIF3L VPS45 TCERG1 PRKCA RAB4A TRIP12 PRP4K COPS4 ISOC1 APBB1 SRPK1 SAP30BP GLO1 DAD1 OAT IPO4 POLD3 PRDX3 DNAJC19 SGPL1 CBS WDR11 HLA-A DDX24 LANCL1 TUBGCP2 LMAN1 ERLIN1 PSMD12 CSTF2T LMAN2 CSE1L ARHGDIA TYMS AFDN ATP5PO SMC3 CACYBP POLR3A COX4I1 YWHAQ FXR1 EDC4 CHD8 CCDC134 LRIF1 DEK PSMD4 HSP90AB1 AURKB NME3 FTSJ3 FAF1 WIZ INTS12 CDCA2 PPIB BLM ABCB10 APRT AKR1B1 ECPAS WASHC5 YTHDF3 HNRNPH3 DDX6 ZEB2 VPS16 NPM1 RAB5A ZNF605 DNTTIP2 AUP1 PRPF38B ADK KIAA2013 PPAT PSMC4 VPS53 CAMK2G ACSL3 RALA GSTO1 PPP2R1A TIPRL SURF4 GPD2 PPP2R5C OSBP ATP1B1 AARS2 HSPA8 LUC7L3 RPL12 NAT10 HCFC1 RPA3 TUFM RPL4 KIFBP ADD3 HSPA4 MIPEP PRPF38A GPATCH1 HMGB1 SNU13 STX7 EIF4A2 GLS KNOP1 SNRPE HSDL2 TAF4 TMT1A LETM1 NR2C2 POP1 NARS1 SERPINB1 PLS3 POLR2B CBX3 ASNS FIP1L1 COPA DIAPH1 UROD RBBP6 TOE1 PSMC6 CCT5 NDUFB6 NFRKB UQCC1 SEH1L HSPA1A FKBP11 EIF2B1 CISD1 PHF21A UBAP2L PHKA1 SMAP1 PPP2CA DDX54 LIG1 DHX16 GCN1 DVL3 HNRNPC PELP1 RPS10 THOC2 RRM2 RPS24 NRDC MRPS30 VARS1 PIP4K2A SPAG7 PTPA SUPT6H STT3A ELAVL1 RNMT EHD4 HLCS COX6C HNRNPUL1 DYNLL1 SATB1 SMS DDX52 XPO5 SUPT5H DVL1 ZC3HAV1 PFKP PAK4 ILKAP DVL2 NAMPT SALL2 UBE2O GTF2F2 ARFGAP2 LYZ ARAF FUBP1 SNAP23 SMARCD2 GNL3 ARGLU1 NLE1 CHAF1B PTRH2 CUL3 FASN CKB GSPT1 MACROD1 NIP7 TRIM33 MAGT1 SWAP70 TMED7 GMPS PDCD10 PAK2 ASS1 MACROH2A2 IARS2 RPS7 TAF9 TSLIG3A HIRA PPP1CA MYH9 PRKAA1 AHNAK PGK1 HNRNPK KAT7 U2SURP AP2S1 RPL35 ARHGAP1 ANXA6 PSMD1 RPL10A FAM120A SLC25A13 KPNB1 PDE3A MED1 NUP93 HIGD1A SRSF3 PSMA3 PSME3 JMJD1C EXOSC9 TOR1AIP1 CLINT1 SAFB EP400 NOC2L STX12 MAVS RPL18 DDX42 HSPBP1 PHF2 DNAAF5 GNPNAT1 TBC1D24 COPS5 PSMB5 RPF2 RPL19 CAPN1 HM13 ZC3H11A MAP2K1 NOL11 RRP12 PSAP POLR2A PHB1 HNRNPU DPP3 CAPNS1 G3BP1 KDM3B TARS1 DCDC1 AP2B1 PGAM5 SMAD2 USO1 PDIA3 NEK7 KATNAL2 NT5C2 NOL6 DPM1 BCAP31 ANXA2 WBP11 LMNB1 GTF3C2 PPP1R10 WDR70 RRAGA GSTM3 ARL6IP5 EIF4A3 MRE11 GSR AARS1 ANXA1 MTCH1 PKN2 CRKL CYB5R1 RPRD2 CAPZA2 RESF1 DCXR PIAS2 NAE1 COPG2 ARF5 CHERP ATP5F1B PRRC2C WARS1 DRG2 ECI1 NGDN NPEPPS PYGB IMP4 RHOT2 PRIM2 SMARCAD1 NDUFA9 SFPQ DDX21 FERMT2 ACACA ARFGEF2 HACL2 TRAPPC3 COL6A3 NOP2 GLE1 SNX27 ERH CLASP1 FASTKD4 BAX FXR2 CEBPZ RAD50 CDK5RAP1 ALDH18A1 OBI1 APEX1 EIF5A ELMOD2 DDX17 RANBP1 RRP1B ATAD3B TBCB NF1 ZBED4 GFPT1 POLDIP2 GLG1 NSUN5 NAP1L1 FAM162A SLFN11 NUDT19 NKRF PPIL1 EIF5B LARP1 CSNK2A2 CLIC1 NEK9 RPL27 PDK1 ATP5PB TOMM40 RHOA DLD BOP1 RPS4X USP7 NCAPD2 AGPS CCT4 PATL1 SIN3A PDE12 PICALM HNRNPH1 STAG2 ANP32B TOMM22 ALDH7A1 PSMD6 PRPF40A SLC25A3 ANKRD36C BCLAF1 COPS7A PRPF31 EXOC4 REEP5 SON RBM39 GTF3C4 RAB5B PSMA2 FN3KRP EMC3 POLR3B G6PD PRDX2 ATP5F1A TDRD9 GSTK1 RSL1D1 JMJD6 DCUN1D5 LDHA HDHD5 ADSS2 MSH6 SYNCRIP HSP90B1 STAT1 MCM7 MYCBP2 TIMM23 S100A11 RBM14 TRRAP DDX51 HSPD1 RPSA NOL9 WDR3 ELOB MDN1 RPS2 NCOR1 ACAD9 FMR1 GLMN CISD2 ADNP TTF1 MSN PAFAH1B3 ABCE1 FBLL1 NPM3 PCIF1 RPL32 EMC1 LRRIQ1 KIFC1 SNW1
